Paper: PMC3882260
Source: Rummagene, which extracts columns of genes from supplementary tables. Genes are given as human symbols even where the study used another organism, and not in the table's order.

Column: pone.0084823.s003.xls-Libray_1-Gene_Name
Caption: consisted of 624 samples, representing 562 genes (92 genes were present in both libraries) (**Table S2**)  Composition of the libraries used for the protein microarray screens. (XLS)  Click here for additional data file
Genes (661): CRELD2 IL15 TREML4 CRIM1 UNC5B SIGLEC9 LY6G6D PEBP4 TNFRSF25 AGR2 HEPACAM2 TAC3 TYRO3 SLC39A4 FCRL2 MET MXRA8 CD226 BTN2A1 TNFRSF10B FCRL3 TLR3 NRG1 SHISA2 FAM180A PTHLH BTN3A2 MUCL1 GFRA3 RETN PCDHGA12 GSG1 CFAP36 IGFL1 CHST14 RTN4R CD28 PILRA VASN SIDT2 VCAM1 YME1L1 CADM1 EPOR EDA2R ZG16B PTPRC CHRDL2 OGN IL19 KIR2DL3 CPA4 IFNG EFNB1 IL17D NRN1 SERPINA9 CD320 TMEM9B CBLN3 TCTN3 IGSF11 FGF8 MPZL2 TMIGD2 IFNA8 CDH19 CA9 MIA LEP POGLUT2 KLK12 TNFRSF13C PCYOX1L STC2 POMC GPX8 TNFRSF14 TNFRSF6B IL22RA2 PROK1 NECTIN3 ADGRG3 PRSS27 LRRC3B MME CNPY3 MFAP5 HGF PDGFRB TNFRSF10D FGFBP2 SPESP1 B4GALT7 IL10RB RCN3 PSCA EPHB4 IFNA1 ERP44 FCN3 PI16 CD160 PRH1 TXNDC15 FGF22 ADGRG1 IL17B SERPINA5 C1RL CLTRN THY1 CCL7 ENPP5 NLGN4X LYPD6 PDGFC POMGNT1 AMTN MAGT1 TIMP1 CD4 NXPH4 BOC CYTL1 CD300LG UTS2 TIE1 CORT TREM1 MUC15 CDH16 SCGB2A2 FLRT1 IZUMO1 LYG1 TLR2 IGFBP6 LRRN1 IGFBP4 CD5L IL36RN LRIG3 COLEC10 LYVE1 TNFRSF10C MPZL1 ANGPTL3 EMC7 CD55 ACP6 IGFBP7 SEMA4B PLA2G12A ENDOU GPA33 INSL3 TMT1A DEFB119 REG4 FCRL6 PDCD1 CD80 XCL2 SCG3 FAM151A BTN3A1 TNFRSF13B LRRTM3 NPC2 CXCL16 CST7 FN1 FCRLA PTH SPARC TFPI RNFT2 GREM1 CST9L DLK1 LYNX1 F3 LRRN4CL AZGP1 NECTIN4 SEMA4A DDOST TMEM25 IL1R2 ADGRE3 MLN TNFRSF4 VMO1 PSG5 SCGB1D2 IGFBP5 SLITRK1 IFNA5 TMC2 SLC39A6 CD300C DEFA6 TMEM207 TNFRSF18 VTCN1 CNPY4 LILRB2 CD83 IFNA10 AMBP IL20RA FGF23 CCL18 MPZ LUZP2 CXCL17 CD58 DRAXIN CNIH1 F11R MAN1B1 CD300LF HAVCR2 IL20RB TMUB1 CARTPT CD244 ROBO4 MPZL3 FKBP11 IL10RA CDH23 GC AGER CLDN2 TEX101 APOD PPBP IFNW1 EPHA7 AMELX CXCL10 CD276 FCRL1 TNFRSF21 BSDC1 DNASE1 CD86 CCN4 FSTL5 BPIFA2 IFNA6 SCGB2A1 CREG1 IFNA7 VWC2 CADM3 CXCL9 IGFLR1 ESAM ENPP7 CRISP3 DLL1 CD33 FCRL5 TMED1 IL1RAP CLSTN3 CX3CL1 FSTL3 TFF3 SPON2 SHISAL2A POGLUT1 DHRS9 REG3A BTLA KAZALD1 TNFSF15 ICAM1 JAM3 MST1R SARAF DDR1 CSF3R PLA2G2D ACVR1B IGFBP3 FGFR1 IL17A ANGPTL7 PNOC CEACAM8 LRRTM1 EFNA1 SBSN EVI2B CEACAM4 CLEC7A CCL16 NCSTN BAMBI SIGLEC7 SOSTDC1 PLAT VSIG2 CCL24 CD200 MEP1A LBP PRG3 TNFSF10 MEGF9 MUC20 KLK8 IL33R CHODL CBLN4 CD99L2 ANGPTL2 OMD C1orf159 PGLYRP1 PSG11 ADAMTSL1 EFNB2 SERPINI1 TNFRSF8 NECTIN2 LY6H CES3 SPRY1 SIGLEC6 ESM1 OBP2B SPAG11A LUM SIGLEC8 TREM2 PILRB PPY ANGPTL4 ICOS KLK11 CD27 CD40 CXCL1 EMCN PEA15 LY86 INSL4 NCR2 TMEFF2 CCN5 IL17F MANSC1 SPINT2 GPX7 GINM1 DKK3 ULBP2 IL10 FCN1 DCD CLMP ZG16 SPACA3 GDNF NRTN FLRT3 CRTAM EFNA4 IL31RA PLA2G12B ALB DEFB127 TNFSF13B DEFA1 TNFRSF11B LTB DEFB132 TNFRSF19 CEACAM1 PGF CDHR5 CD14 C6orf15 CNDP1 DPEP1 NELL2 SPINK6 PLA2G10 SPOCK2 TGFBR2 FGF17 IL2RB IL22 BCL10 NRN1L WFDC12 PIK3IP1 VEGFA NTM CFP SCG5 FZD2 ARTN CEACAM19 FAM3B SLURP1 ACVR1 CD7 CLEC1B SLAMF7 SERPINE1 FAM174A JAM2 LY6G6C RETNLB FGFRL1 CHGA CD300LD VSIG4 TMEM81 MAG MST1 OTOR AIF1L CCL20 CEACAM5 ERP27 IL17RA SCN1B FGFR4 TEK NPDC1 TSKU SFRP2 MDK PCDH12 SPOCK3 MSMB IL40 COLEC12 TREML1 BTNL9 CTLA4 TMEM119 CCL21 CEACAM3 GKN1 PRRT3 SPPL3 IL20 CLEC1A SCPEP1 PVR SLAMF1 WIF1 LRP10 APMAP PI3 CEACAM20 FGF14 SCN3B IFNA17 SLAMF6 STC1 LY6D MOG ADGRL4 ITGA10 SHH CD200R1 SIGLEC5 LAMP2 CHAD IGFL3 TWSG1 TIGIT TPST1 DEFA5 LYPD6B NFAM1 FCGRT SEMA6B ADM TNFRSF17 ATRAID UQCC3 SDF2L1 MINPP1 NTF3 NTF4 C11orf24 MFAP3 OMG SPINT1 TINAGL1 HTN3 PSPN NTNG1 ITM2B PSG4 BCAN NPTN LTA LCN1 SLAMF8 ABHD14A IL13RA2 ISLR FCRL4 CXCL5 TNFRSF1B THPO ENPP6 CLEC2D FGF21 TNFSF13 CNMD PODXL2 ADIPOQ FKBP7 CXADR WNT2 PDGFRL REG1B NEGR1 VSIR TLR4 IL17RB FDCSP CXCL14 CXCL3 TNFRSF9 JAML CD177 REG3G PTN SIT1 BGN GNRH1 CER1 PODN SERPINA3 ERO1A LSR TMEM98 CD300A SFTPD NECTIN1 CCL1 EMC10 EVI2A GDF9 CST3 TNFSF18 ADGRG5 EPHA4 MGP NGFR CD2 ANGPTL6 SIRPA BTN2A2 FSTL1 LAIR1 TGFB1 DEFB4A CCL25 CRISPLD2 IL4 ROR1 C19orf38 TAPBPL SUSD1 EPGN TMIGD1 CCL11 SPINK7 CXCL12 AGT IAPP SRPX AGR3 IL4I1 GZMB SFTA2 GHR MFAP4 LYPD2 IL21R B2M LTBR EEF1D DLL4 ERBB2 IL36A MFAP3L BSG RNASE7 ZDHHC11 ALKAL2 LYPD3 EDAR OLFM4 CD164L2 LYPD5 KIR3DL1 SCGB1A1 CD84 SCRG1 PGC DKK2 LSAMP CEACAM7 PARM1 FGF19 SCN2B EFNB3 OSTM1 IL17RC CDAN1 CD40LG FKBP14 HRG CD300LB CEACAM6 LAYN NCR3 EGFL7 EPHB6 TFF1 BMP6 ERMAP CTHRC1 TXNDC12 FXYD5 CRELD1 INSL5 SIL1 CTSV GFRA1 LEFTY2 CD274 MSRB3 IL17C ICAM3 CLU DEFB1 SGCE MESD REG1A TNFRSF10A PLG TFF2 CCL19 NXPH3 DEFA4

Column: pone.0084823.s003.xls-Library_2-Gene_Name
Genes (492): GGTLC2 LRRC4C IGFBP6 GRN SMOC1 CRISPLD2 TNFSF8 RELT NXPH4 DAG1 BMP10 SPOCK1 DHH CCL27 PLAU CD79B NCAM2 FST TNFRSF1A CRHBP CCK CHIT1 PRLR ITGB6 SIGLEC15 RARRES2 PTGDS LRRC4 LRRC3 NCR2 SPINT2 REG4 SERPINA4 ANGPTL3 BTD BOLA1 KISS1 KDR SERPINA12 SPINK1 CCL26 LYVE1 IL21 LRG1 XCL1 TAFA4 OBP2A KLK5 NRG4 MSRA CST2 EGF SAA1 IL7 CSF1R PRSS2 GINM1 FGFR2 CD68 NTF4 FGF1 NPPB TTR PLVAP IL36A SAA4 ATP1B1 CPA2 A2M ADM IFNGR2 ILDR2 RNPC3 NXPH2 EPHB1 LTBR MMP8 ASGR1 NTRK2 GDF5 LRRC32 APOH ROR2 PCDHGC5 CADM2 QPCT DDR2 DSC2 ACVR1B TNFRSF10D FAM3B PTPRO LAYN MIA SUSD4 SHISA4 KIRREL2 TMIE CDON IL15 C19orf18 PMEL LPL SEMA4D LEFTY1 TMEM207 IL6 FCRL6 KITLG TIMD4 DCN THY1 SELE FGFBP1 CCL20 DPP4 COL9A1 FGFR1 RAET1E FAM3D PROCR LEFTY2 CSF3R ACVR1 AGR2 IGDCC3 IGFLR1 LIPH NBL1 BMPR1A LYZL6 SPINK2 CD8A CD300LB CCL3 CBLN2 SLITRK6 NPDC1 LYZL4 IGF1 IFNA10 PNLIP SDC4 SFRP1 CFHR1 LRRTM3 FGFR3 CD164 CDH13 SPN CTRC LY86 CFHR5 CCL8 C1QA GREM1 CLEC5A ADCYAP1 IGF2 SLPI CFHR2 CD48 PF4 SUSD2 IL25 TREM1 MSTN PAEP PLAC9 SPACA3 THBS4 IL1R1 FLT3LG UTS2B TGFB2 SMIM8 SEMA4A SPACA1 EGFR CLPS APOA2 KLK10 IFNA4 SCN3B VSTM2A CD86 PRAP1 APOF FGF18 OPCML MMP12 PYY EDN3 IL17RB CPA1 PSG8 TPSD1 MFRP BTN1A1 FCN2 ACVR1C SERPINF1 HHLA2 C5orf15 IGSF8 CD72 CCL13 PLA2G2A GP1BA MANF CDH8 PTK7 EPHA3 PIGR FNDC4 C1S TEX101 CNTN6 CAMLG VIT EDDM3B APCS TYRP1 SOST GH2 VSIG1 CST7 FGF10 LIPG CD55 AMBN PECAM1 PDYN CCL2 TNFRSF21 NGFR CD93 LYZ BAMBI GNLY IL10RB LAMP3 PTGFRN PLA2G15 VEGFC LILRA4 NTF3 DKK4 EPHA4 PLXDC1 TMEFF1 SEMA3C IL5 PTH IL18R1 IL4R TREML2 IFNA17 SIGLEC7 PFKFB4 PLAUR FCGR3B IL17B CD69 LMAN1 GZMA HTRA3 KLK6 CEACAM7 EDN2 CXCL11 FGF17 CNTNAP2 HHIP SCGB2A1 SIRPD PLA2G1B ANTXR1 CD200R1L ULBP1 SCGB1D4 SERPINA7 CSF2 TGFBR3 VEGFA MLN SEMA3E SGCA IL11 REG3G CD59 MMP15 CDH16 SCARB1 PIP TFRC PNLIPRP2 SLITRK3 LUM PLXDC2 SIRPG LRFN5 CHI3L1 PDGFRL ART3 GYPC MUC15 SELL RBP4 PSG9 NLGN1 HGF GPIHBP1 PRELP BDNF UTS2 LILRB5 IL17F SAA2 MCAM SEMG2 IFI30 CD8B AXL PMCH IL18RAP CLEC10A LAIR2 VNN1 IL4 DEFA5 CAMP GREM2 PTPRM SCT TNFSF15 FOLR2 GYPB HTRA4 AHSG SEMG1 MMP9 MFAP3 JAG1 FLRT2 NTNG1 C8G LYG2 SPINK14 RSPO3 SELPLG CHGB ICAM2 STATH TRH SPON1 KLK7 ITFG1 FAM171B CLEC2B CST5 LINGO2 CDH6 CXCL5 CA4 PSG11 PDCD1LG2 ITM2C C1QB BMPR2 CDH12 LRRC25 CST6 SOSTDC1 CALU LIF CXCL12 SDC1 ECM1 PTPRR KLK1 FGF12 IL38 RLN3 OGN KLRD1 TLR1 SERPINE2 IL9 KIR3DL3 FGF9 TAC1 VEGFB ADA2 SST CSN3 APOC2 CPB2 OMD PCOLCE AZGP1 IL17C PDGFC NDP GDF9 ITM2A VWC2 AFM NAPSA CCL5 MYOC GPC3 NCR1 IL1RAPL2 WBP1 TNFSF14 RARRES1 KIRREL3 TAFA2 F11 CCL22 OSM KLRF1 COLEC10 SERPINI2 CLEC4A CCL4 CDH11 CLEC4E PRRG4 CCL19 IL24 CCN2 ALB C7 LDLRAD3 DKK2 KLK13 GFRAL CD3E CCL28 CCL21 TCP11 PMF1 ISLR2 GAL OTOR LACRT CD3G PRNP CDH5 CLEC3B IFNA21 IL10RA SERPINA1 IL1RAP CD5L TMPRSS11D FSTL1 ENDOU MMP2 NPY SLURP1 EMB AMIGO2 ACVRL1 EPHA6 EPCAM SPARCL1 KLRK1 ART4 IFNA13 APOC1 ICOSLG LAMP5 IL36R LRIG2 CNMD CLTRN C4BPB CLEC4D LILRB4 PCDH12 GUCA2B TNFRSF11A IL1A WFIKKN2 DCC MMP10 NTRK3 CD300LG WFDC2
